Paper: PMC7131892 (part 80 of 222)
Gene lists read by software from the paper's tables and supplementary files (Rummagene). Names were converted to human gene symbols, whatever the organism studied; row order is not kept.

Column: NIHMS1554664-supplement-Sup_DataSet_4.xlsx-GO_ADHD_AB-Unnamed_308
Genes (14): AKAP6, ATF7, CHRM1, CYP4F12, DNAH12, E2F7, EIF3K, IRX2, MED30, MYO6, OTX2, PRMT6, SERPINB10, STAT3

Column: NIHMS1554664-supplement-Sup_DataSet_4.xlsx-GO_ADHD_AB-Unnamed_309
Genes (14): CYP4F3, DACT1, DRD3, GDNF, HTT, KLC2, MAPRE2, PER1, PPM1D, ROR2, SIX2, SPOUT1, TNFRSF6B, YWHAZ

Column: NIHMS1554664-supplement-Sup_DataSet_4.xlsx-GO_ADHD_AB-Unnamed_310
Genes (14): CAVIN3, CKAP5, DCAF13, EDNRA, GOLGA2, HOXB9, HYAL3, NPNT, NTMT2, SAMD4B, STMN3, TSC1, WFDC6, ZEB2

Column: NIHMS1554664-supplement-Sup_DataSet_4.xlsx-GO_ADHD_AB-Unnamed_311
Genes (14): ADRB2, CALR, CYP4A11, EEF1AKMT2, EPPIN-WFDC6, GTF2A1, IGF2, MYO5A, PTEN, SOSTDC1, STOX1, TMEM178A, TTLL11, WNT10B

Column: NIHMS1554664-supplement-Sup_DataSet_4.xlsx-GO_ADHD_AB-Unnamed_312
Genes (14): BAIAP2, DACT1, DNAI2, ENTPD5, FRMD5, GPAA1, PCMTD2, PSTK, PTH, PTK2, PTTG2, SLC26A5, SPINT1, TUBA1A

Column: NIHMS1554664-supplement-Sup_DataSet_4.xlsx-GO_ADHD_AB-Unnamed_313
Genes (14): BFSP2, BPTF, CHP1, FBN1, GJA1, LCMT1, MYO1C, NSD1, PTAFR, QARS1, SERPINE3, TRNAU1AP, TUBA1C, TUBB6

Column: NIHMS1554664-supplement-Sup_DataSet_4.xlsx-GO_ADHD_AB-Unnamed_314
Genes (13): CDK2AP2, CYP26C1, CYTL1, FRS2, KIF13B, METTL6, MLLT3, NPM1, RAD9A, SLC30A6, SNAPC4, TACR3, TCP11L1

Column: NIHMS1554664-supplement-Sup_DataSet_4.xlsx-GO_ADHD_AB-Unnamed_315
Genes (14): AS3MT, CARD18, DNM3, FOXB1, GFI1B, GRM1, HYKK, KCNK3, LEO1, MEX3D, MIS12, NBEA, P2RY1, RMDN1

Column: NIHMS1554664-supplement-Sup_DataSet_4.xlsx-GO_ADHD_AB-Unnamed_316
Genes (13): BMP6, CDK5R1, CFAP53, CHRNB1, CSKMT, DPYD, DSCAM, E4F1, MAPK7, OPA1, PSMC3, RHOD, SHMT2

Column: NIHMS1554664-supplement-Sup_DataSet_4.xlsx-GO_ADHD_AB-Unnamed_317
Genes (13): ADRA1B, BCL2, CKS1B, HIF1AN, HOXC5, IDO2, MPLKIP, NGRN, PRC1, RBPMS2, SLC25A27, STPG4, TBL1XR1

Column: NIHMS1554664-supplement-Sup_DataSet_4.xlsx-GO_ADHD_AB-Unnamed_318
Genes (13): ADORA2B, BRD7, CACNA2D1, CNOT10, COL8A2, ENTPD8, GREM1, IFT54, MAP3K11, NSUN6, RARG, SEPTIN2, TUBAL3

Column: NIHMS1554664-supplement-Sup_DataSet_4.xlsx-GO_ADHD_AB-Unnamed_319
Genes (13): ACADSB, AKAP13, AURKB, DCTN1, DMRT2, INMT, KLHL25, LAMB2, NOLC1, SMAD3, THY1, TRIB1, USP39

Column: NIHMS1554664-supplement-Sup_DataSet_4.xlsx-GO_ADHD_AB-Unnamed_320
Genes (13): ADH7, APBB1, BUB1, COA3, HES3, IGF2, JPH3, LMOD2, MZT1, RARG, RCC2, TRMT9B, ZBTB4

Column: NIHMS1554664-supplement-Sup_DataSet_4.xlsx-GO_ADHD_AB-Unnamed_321
Genes (12): CCDC66, CENPX, CTBP2, FUT4, GAA, HOXB2, MAP10, PLA2G6, SP3, SPINT2, TAF10, UBASH3B

Column: NIHMS1554664-supplement-Sup_DataSet_4.xlsx-GO_ADHD_AB-Unnamed_322
Genes (12): BNC2, C2CD3, CNTROB, EML6, GK2, GRIA1, KCND3, MAP6D1, PIWIL3, PRKCB, TCAP, TRAF6

Column: NIHMS1554664-supplement-Sup_DataSet_4.xlsx-GO_ADHD_AB-Unnamed_323
Genes (13): ATG13, C1QB, CTNNB1, EIF4ENIF1, FIGN, KIF4B, KMT2B, NAB2, NMUR1, PDCD6IP, PROP1, SLC26A2, SULT1A1

Column: NIHMS1554664-supplement-Sup_DataSet_4.xlsx-GO_ADHD_AB-Unnamed_324
Genes (12): ADA, CDCA4, FMN1, FOXI1, GATM, PRR16, PTPRM, SKA2, SLC24A2, SMAD2, SMAD3, TOM1L2

Column: NIHMS1554664-supplement-Sup_DataSet_4.xlsx-GO_ADHD_AB-Unnamed_325
Genes (12): ADRA1D, CDK12, GDNF, HOXD8, LYN, MCU, MTA1, PDGFD, RPS27L, SFN, SULT1A2, TCAP

Column: NIHMS1554664-supplement-Sup_DataSet_4.xlsx-GO_ADHD_AB-Unnamed_326
Genes (12): CHRNA9, ENTPD4, FOXC2, HNRNPA0, KCNMA1, MYH4, NFKBID, PRKCE, PURA, SHOX2, SLC8A1, SNTB1

Column: NIHMS1554664-supplement-Sup_DataSet_4.xlsx-GO_ADHD_AB-Unnamed_327
Genes (12): ATOH8, BASP1, CEP57L1, CXCL13, DAPK3, ENTPD6, FZD4, GRK2, MYO15B, OR1A2, RCC2, ZFP36L1

Column: NIHMS1554664-supplement-Sup_DataSet_4.xlsx-GO_ADHD_AB-Unnamed_328
Genes (11): CFL1, DAG1, DSCAML1, FOXC2, NPTN, PTPN11, RCOR2, ROR2, RP1L1, RPE, YTHDF3

Column: NIHMS1554664-supplement-Sup_DataSet_4.xlsx-GO_ADHD_AB-Unnamed_329
Genes (11): ADH5, ARL13B, CKS1B, CTNNB1, GHRL, GSAP, HCLS1, IRX3, IRX5, JUP, TUBA8

Column: NIHMS1554664-supplement-Sup_DataSet_4.xlsx-GO_ADHD_AB-Unnamed_330
Genes (11): ATP2B2, DNAH2, ENTPD7, GALNT11, RBPJ, RXRA, SACK1H, SOX11, TCAP, TNKS, ZEB2

Column: NIHMS1554664-supplement-Sup_DataSet_4.xlsx-GO_ADHD_AB-Unnamed_331
Genes (11): AKR1B10, ATP2A2, ERBB4, KNTC1, LUZP1, NANOS3, PRKAG1, SIX5, SLC34A2, STAT3, ZNRD2

Column: NIHMS1554664-supplement-Sup_DataSet_4.xlsx-GO_ADHD_AB-Unnamed_332
Genes (11): ATOH8, CTNNBIP1, ERCC6L2, IRX2, JUN, LEP, SECISBP2, SEPTIN9, SNX33, SPPL3, SULT1C4

Column: NIHMS1554664-supplement-Sup_DataSet_4.xlsx-GO_ADHD_AB-Unnamed_333
Genes (11): ADH4, DES, EIF4EBP1, FAM110C, IMPDH2, LCK, SIN3A, SLC30A2, SOX7, TMEM107, TOPAZ1

Column: NIHMS1554664-supplement-Sup_DataSet_4.xlsx-GO_ADHD_AB-Unnamed_334
Genes (11): AP2A2, CFL1, DYNLT2, HES7, HIBCH, HNRNPF, LIG4, MAF, NANOS2, NPPA, SV2A

Column: NIHMS1554664-supplement-Sup_DataSet_4.xlsx-GO_ADHD_AB-Unnamed_335
Genes (11): DAND5, DNAH14, GAS6, KCNE3, NANOS1, NUDT16, PTPN11, RARG, STC1, ZFPM2, ZWILCH

Column: NIHMS1554664-supplement-Sup_DataSet_4.xlsx-GO_ADHD_AB-Unnamed_336
Genes (11): ATP13A2, DAPK1, FOS, GATA2, KIF18B, PLD6, SP3, SPDYE4, SPHK1, TAT, UBE2C

Column: NIHMS1554664-supplement-Sup_DataSet_4.xlsx-GO_ADHD_AB-Unnamed_337
Genes (11): ATP6V0D1, CKAP5, DAG1, FJX1, GDF3, KATNA1, OXCT2, PIWIL2, SCN4B, SLC26A5, TSHZ1

Column: NIHMS1554664-supplement-Sup_DataSet_4.xlsx-GO_ADHD_AB-Unnamed_338
Genes (11): ALX1, ATF7, ATOH7, CALM3, CENPS, HES3, KIF24, MTOR, PLA2G6, TRIM72, YTHDF2

Column: NIHMS1554664-supplement-Sup_DataSet_4.xlsx-GO_ADHD_AB-Unnamed_339
Genes (11): GSX2, HOXB2, IGSF22, KDF1, LRRTM3, MAPT, PNP, SDR16C5, STING1, TMPRSS3, TSHZ1

Column: NIHMS1554664-supplement-Sup_DataSet_4.xlsx-GO_ADHD_AB-Unnamed_340
Genes (11): CCR5, CIB1, CNOT7, DDO, HOXC9, HTR1D, PRKRA, RUVBL1, SHTN1, TADA3, TCAP

Column: NIHMS1554664-supplement-Sup_DataSet_4.xlsx-GO_ADHD_AB-Unnamed_341
Genes (11): CHRNA9, DYNC2H1, FAF1, FZD2, HOXC10, JUNB, MTOR, MYL11, NT5M, PTH1R, SFN

Column: NIHMS1554664-supplement-Sup_DataSet_4.xlsx-GO_ADHD_AB-Unnamed_342
Genes (11): ASXL1, CCDC66, CHMP6, CPT1B, DNAH17, GLMN, GNG3, GREM2, INKA1, KCNE1, SELENOT

Column: NIHMS1554664-supplement-Sup_DataSet_4.xlsx-GO_ADHD_AB-Unnamed_343
Genes (11): CDC26, GIGYF2, HEXA, MAB21L1, NEUROG1, NRG3, PPID, SSTR2, TPCN2, TRAF6, TUBB4B

Column: NIHMS1554664-supplement-Sup_DataSet_4.xlsx-GO_ADHD_AB-Unnamed_344
Genes (11): ANKLE2, CXXC5, GALT, HOXB4, KDF1, KIF19, MAB21L2, OXTR, PPP1CC, RACK1, SELENON

Column: NIHMS1554664-supplement-Sup_DataSet_4.xlsx-GO_ADHD_AB-Unnamed_345
Genes (11): ATXN2, BPTF, CHRM2, DYNC1H1, FOXC2, MAPT, NUDT19, PARD6G, SLC30A7, SOX1, TMIE

Column: NIHMS1554664-supplement-Sup_DataSet_4.xlsx-GO_ADHD_AB-Unnamed_346
Genes (11): F2R, GFRAL, HDAC3, NEUROG1, NKX2-5, PLIN5, SARNP, SLC9C2, SOX11, SVIL, TAS1R2

Column: NIHMS1554664-supplement-Sup_DataSet_4.xlsx-GO_ADHD_AB-Unnamed_347
Genes (11): BCL2, DEAF1, FLVCR1, MYO5A, NEUROG1, PRKAR1B, RCC2, RIPPLY3, RPEL1, TRIM71, USH1G

Column: NIHMS1554664-supplement-Sup_DataSet_4.xlsx-GO_ADHD_AB-Unnamed_348
Genes (11): APOBEC3G, CRYGB, DIO2, DNAH10, DSCAML1, JMJD1C, MAIP1, NBR1, NOG, RCC1, SYNM

Column: NIHMS1554664-supplement-Sup_DataSet_4.xlsx-GO_ADHD_AB-Unnamed_349
Genes (11): ACAD11, CAV3, CEBPB, CPEB1, IRX3, LIMK2, MAP1LC3C, PTPN1, S100A9, SETD2, TBX1

Column: NIHMS1554664-supplement-Sup_DataSet_4.xlsx-GO_ADHD_AB-Unnamed_350
Genes (11): ALKAL1, ARNT2, ATP1A1, DHFR, GATA2, GDF3, IST1, KCNB2, KIF13B, PDXP, SOX1

Column: NIHMS1554664-supplement-Sup_DataSet_4.xlsx-GO_ADHD_AB-Unnamed_351
Genes (11): AP2A1, FIGN, GALR2, HOGA1, PATL2, PROK2, RARG, RP1L1, TSHZ1, TUBA3C, WT1

Column: NIHMS1554664-supplement-Sup_DataSet_4.xlsx-GO_ADHD_AB-Unnamed_352
Genes (10): AMACR, CCR1, DACT3, EIF6, FOXL2, KAT5, PRKRA, ROBO2, SKA2, SLC8A1

Column: NIHMS1554664-supplement-Sup_DataSet_4.xlsx-GO_ADHD_AB-Unnamed_353
Genes (11): ALX1, CALM1, DECR2, EIF4EBP3, INKA2, NKX2-5, NR2F2, RELA, RXFP3, SLC9B1, TBX1

Column: NIHMS1554664-supplement-Sup_DataSet_4.xlsx-GO_ADHD_AB-Unnamed_354
Genes (11): APOBEC3C, AVPR1B, C8orf88, F2RL2, FZD2, HOXB4, LRRC51, NEB, PBX1, TOGARAM1, TRIB1

Column: NIHMS1554664-supplement-Sup_DataSet_4.xlsx-GO_ADHD_AB-Unnamed_355
Genes (11): BCKDHA, CTNNA3, EIF5AL1, F2RL1, HES3, HOXC9, MRGPRX2, NRG3, PRC1, SIX6, SPRED2

Column: NIHMS1554664-supplement-Sup_DataSet_4.xlsx-GO_ADHD_AB-Unnamed_356
Genes (11): CTNND1, DCTN1, GDF3, GRIK2, HOXC10, MACC1, MPV17L2, PRODH2, PTCH1, SCN5A, STAT5B

Column: NIHMS1554664-supplement-Sup_DataSet_4.xlsx-GO_ADHD_AB-Unnamed_357
Genes (10): AIDA, CD34, GREM2, KMT5A, LSM14A, MAP10, RYR2, SLC30A8, SLITRK6, SMTN

Column: NIHMS1554664-supplement-Sup_DataSet_4.xlsx-GO_ADHD_AB-Unnamed_358
Genes (9): ADIPOQ, ADRA2C, BBS1, GPER1, IFT140, JAG2, POU3F2, STK39, TTLL13

Column: NIHMS1554664-supplement-Sup_DataSet_4.xlsx-GO_ADHD_AB-Unnamed_359
Genes (9): CALM1, CTBP2, CYP26C1, KCNJ12, ROR1, SEPTIN9, SETD2, SLC4A2, TTLL3

Column: NIHMS1554664-supplement-Sup_DataSet_4.xlsx-GO_ADHD_AB-Unnamed_360
Genes (9): CIB1, ERCC4, HAUS3, LETM2, MTOR, PLA2G6, RXRA, TMIE, WNT7B

Column: NIHMS1554664-supplement-Sup_DataSet_4.xlsx-GO_ADHD_AB-Unnamed_361
Genes (9): CD247, EML6, FXN, INSIG1, LMLN, NEUROG1, PDE4B, RELN, RUVBL1

Column: NIHMS1554664-supplement-Sup_DataSet_4.xlsx-GO_ADHD_AB-Unnamed_362
Genes (9): DRD1, EVI2B, FAM89B, GRK5, KIF4B, NF2, TRPV6, USH1G, XRCC2

Column: NIHMS1554664-supplement-Sup_DataSet_4.xlsx-GO_ADHD_AB-Unnamed_363
Genes (9): FSCN2, HAUS5, HOXB4, KLHDC8B, NHLH2, NPY2R, PGAP1, PJA2, STOML2

Column: NIHMS1554664-supplement-Sup_DataSet_4.xlsx-GO_ADHD_AB-Unnamed_364
Genes (9): CYP2A6, FOXE3, HOXC6, JUN, MICU2, PTCH1, RACK1, SCN10A, TBX1

Column: NIHMS1554664-supplement-Sup_DataSet_4.xlsx-GO_ADHD_AB-Unnamed_365
Genes (8): GDF3, HES5, PDZD7, PDZD8, PLK5, SPDYC, STAC3, TAF7

Column: NIHMS1554664-supplement-Sup_DataSet_4.xlsx-GO_ADHD_AB-Unnamed_366
Genes (9): CALR, CEP43, KIF18B, MITF, ODAD3, PRKG1, SLC39A13, SOCS3, TUBB3

Column: NIHMS1554664-supplement-Sup_DataSet_4.xlsx-GO_ADHD_AB-Unnamed_367
Genes (9): AVPR1A, CFAP206, COL4A1, GATA2, HOXC4, LAT, PPP1CC, SLITRK6, TRDN

Column: NIHMS1554664-supplement-Sup_DataSet_4.xlsx-GO_ADHD_AB-Unnamed_368
Genes (8): ASPH, CKB, EMP2, IFT140, JAG2, P2RX2, SEPTIN10, ZFPM1

Column: NIHMS1554664-supplement-Sup_DataSet_4.xlsx-GO_ADHD_AB-Unnamed_369
Genes (8): ARC, CLCN1, HCLS1, KATNA1, PBX1, PRKCB, SPDYE3, WNT7B

Column: NIHMS1554664-supplement-Sup_DataSet_4.xlsx-GO_ADHD_AB-Unnamed_370
Genes (8): DLL1, FGF3, GALR1, HMX3, MYBPC1, NRIP1, PPME1, PTCH1

Column: NIHMS1554664-supplement-Sup_DataSet_4.xlsx-GO_ADHD_AB-Unnamed_371
Genes (8): GPR15LG, HMX2, HSP90B1, INSIG1, LDB1, RUVBL2, RYR1, UGT1A7

Column: NIHMS1554664-supplement-Sup_DataSet_4.xlsx-GO_ADHD_AB-Unnamed_372
Genes (8): ATP2A1, CRYBA4, NF2, RIPPLY2, SETD3, SMAD3, SYCP2, TWF2

Column: NIHMS1554664-supplement-Sup_DataSet_4.xlsx-GO_ADHD_AB-Unnamed_373
Genes (7): ANAPC7, FIGLA, HDAC2, MYL6B, PDZD7, SOX18, STIM1

Column: NIHMS1554664-supplement-Sup_DataSet_4.xlsx-GO_ADHD_AB-Unnamed_374
Genes (7): CACNA1H, DIO3, DYNC1H1, FOXL2, JSRP1, MAFB, POFUT2

Column: NIHMS1554664-supplement-Sup_DataSet_4.xlsx-GO_ADHD_AB-Unnamed_375
Genes (7): BLM, CACNB3, IFT140, IFT54, STING1, SULF2, TOPORS

Column: NIHMS1554664-supplement-Sup_DataSet_4.xlsx-GO_ADHD_AB-Unnamed_376
Genes (7): BMPR2, BRF1, FTH1, HDAC2, LHFPL5, MCMBP, WNT7B

Column: NIHMS1554664-supplement-Sup_DataSet_4.xlsx-GO_ADHD_AB-Unnamed_377
Genes (7): ADGRG1, CALM1, CHRNG, FAF1, HES5, HMX3, SCARA5

Column: NIHMS1554664-supplement-Sup_DataSet_4.xlsx-GO_ADHD_AB-Unnamed_378
Genes (7): ADA, BDKRB2, DLL1, HMX2, NOTO, PURA, RD3

Column: NIHMS1554664-supplement-Sup_DataSet_4.xlsx-GO_ADHD_AB-Unnamed_379
Genes (7): ANXA6, DLL1, GAS2L1, GJB5, HJV, NTF4, ZNF830

Column: NIHMS1554664-supplement-Sup_DataSet_4.xlsx-GO_ADHD_AB-Unnamed_380
Genes (7): CRIPTO, LETM1, MB, PLXNB2, SMC5, SMOC1, SP1

Column: NIHMS1554664-supplement-Sup_DataSet_4.xlsx-GO_ADHD_AB-Unnamed_381
Genes (7): HDAC2, IL13, LEFTY1, MYL4, OPA1, PRAME, TOP1

Column: NIHMS1554664-supplement-Sup_DataSet_4.xlsx-GO_ADHD_AB-Unnamed_382
Genes (7): ARHGEF15, ASPH, CENPW, CXCL10, DCANP1, LAMB3, MYBL1

Column: NIHMS1554664-supplement-Sup_DataSet_4.xlsx-GO_ADHD_AB-Unnamed_383
Genes (7): CD52, CPLANE1, DRG1, FOXD1, RACK1, RORB, TPM2

Column: NIHMS1554664-supplement-Sup_DataSet_4.xlsx-GO_ADHD_AB-Unnamed_384
Genes (7): CLIC4, GJE1, HOXA10, LHFPL5, PLN, RXRA, SPIRE2

Column: NIHMS1554664-supplement-Sup_DataSet_4.xlsx-GO_ADHD_AB-Unnamed_385
Genes (7): HES5, MAFB, P2RY1, PRKDC, RYR2, TAS2R13, TEAD1

Column: NIHMS1554664-supplement-Sup_DataSet_4.xlsx-GO_ADHD_AB-Unnamed_386
Genes (7): ADRA1B, CALM1, HAUS3, IFT54, MBP, TIFAB, USP7

Column: NIHMS1554664-supplement-Sup_DataSet_4.xlsx-GO_ADHD_AB-Unnamed_387
Genes (7): COMMD6, DNAAF4, HOXC4, PHACTR4, RCSD1, SLC30A1, SYCE3

Column: NIHMS1554664-supplement-Sup_DataSet_4.xlsx-GO_ADHD_AB-Unnamed_388
Genes (7): BMPR2, BOD1L2, HES4, HOXB7, KISS1, MTOR, TXNRD1

Column: NIHMS1554664-supplement-Sup_DataSet_4.xlsx-GO_ADHD_AB-Unnamed_389
Genes (6): COL5A2, ETV5, INPP5F, NOC2L, SLC26A5, ZNF568

Column: NIHMS1554664-supplement-Sup_DataSet_4.xlsx-GO_ADHD_AB-Unnamed_390
Genes (6): CDK3, GRXCR1, HMGB1, NOS1AP, PLA2G1B, YTHDF2

Column: NIHMS1554664-supplement-Sup_DataSet_4.xlsx-GO_ADHD_AB-Unnamed_391
Genes (6): CHMP4A, CHUK, LCOR, PKHD1, RYR2, TENM3

Column: NIHMS1554664-supplement-Sup_DataSet_4.xlsx-GO_ADHD_AB-Unnamed_392
Genes (6): C1QTNF5, CHMP1B, DLL1, GSTM2, NIF3L1, S1PR1

Column: NIHMS1554664-supplement-Sup_DataSet_4.xlsx-GO_ADHD_AB-Unnamed_393
Genes (5): CNTF, FPR2, LDB1, LTB4R, NCOR2

Column: NIHMS1554664-supplement-Sup_DataSet_4.xlsx-GO_ADHD_AB-Unnamed_394
Genes (5): FPR1, HDAC2, ITGA1, STRC, ZNF358

Column: NIHMS1554664-supplement-Sup_DataSet_4.xlsx-GO_ADHD_AB-Unnamed_395
Genes (5): ATP6V0E2, CRYBB2, MAFB, MYL5, TLE1

Column: NIHMS1554664-supplement-Sup_DataSet_4.xlsx-GO_ADHD_AB-Unnamed_396
Genes (5): ARID5A, CEBPA, MYBPHL, PHACTR4, PRKCE

Column: NIHMS1554664-supplement-Sup_DataSet_4.xlsx-GO_ADHD_AB-Unnamed_397
Genes (5): ANXA4, BMPR2, HSBP1, KCNK3, TIFAB

Column: NIHMS1554664-supplement-Sup_DataSet_4.xlsx-GO_ASD_FB-intersection
Genes (143): ACVR2B, AGK, AGPS, AKAP8L, ALDH3B1, ALS2, ANK1, ARFRP1, ARHGAP33, ASPM, ATP1A2, BAD, BAIAP3, BAX, BIRC3, CA11, CACNA1G, CAMKK1, CAPG, CASP8, CASR, CD4, CELSR3, CFAP20, CFLAR, CFTR, CHRNA3, COPZ2, CPSF6, CREBBP, CRY1, CTDP1, CTNNA2, CUL1, CYP26B1, CYP2W1, DDX20, DNM2, DPF1, DPM1, DVL2, EDN1, EPB41L2, ERCC8, ERRFI1, FBXL3, FGR, FKBP6, GAB2, GABRA1, GDE1, GLI1, GLI2, HDAC4, HS3ST1, IGF1, INPP5A, ITIH4, JMJD6, KDM7A, KMT2E, KRIT1, LTBP1, LTF, MAD1L1, MAP4, MAPK8IP2, MED24, MKS1, MPO, MTHFD1, MYCBP2, NEDD4L, NFYA, NOP14, NOP58, NOS2, NR1H4, NSUN2, OGFOD1, OSBPL5, OSBPL7, PAF1, PAFAH1B1, PAX6, PCBP4, PDLIM1, PIAS2, PIK3CB, PKD1, PLA2G10, PLXNA2, PLXND1, POLR2J, PON1, PPP1R12A, PRKAR2B, PRKCQ, PROM1, PSEN1, PSMB1, PSMC6, RAD51, RALA, RBM5, RECQL, REV3L, RFC2, RHOA, ROCK1, RSF1, SAMD4A, SCIN, SEMA3F, SIRT2, SLC25A24, SLC44A1, SLC9A1, SNCAIP, SNU13, SOAT1, SOX10, SOX8, SPO11, STRADB, TAC1, TFAP2B, TIMP2, TNFRSF1B, TRIB2, TTC19, U2AF2, UPF1, UQCRC1, VASH1, VIM, VMP1, WWTR1, XYLT2, YAF2, ZC3H3, ZMYND10, ZRANB1

Column: NIHMS1554664-supplement-Sup_DataSet_4.xlsx-GO_ASD_FB-Unnamed_10
Genes (185): ABCA7, ABCB4, ABCC2, ABCC8, ACOX3, ACP3, ACTN1, ACVR1, ACVR2A, ADAM22, AHSA1, ALDH3B1, ALOX5, ALS2, ANK1, ANLN, AP2B1, ARHGAP33, ARHGAP44, ATP1A2, ATP2B4, ATP9A, BAD, BAX, BCLAF1, BIRC3, BTBD1, CA12, CACNG3, CAMK2A, CAPG, CAPN3, CASP8, CCND1, CCR2, CD74, CDC27, CECR2, CFTR, CHPF2, CHRNA3, CHRNB4, CLPTM1, CTDP1, CUL3, CYP26B1, CYP2D6, CYP51A1, CYTH3, DAB2IP, DCN, DDX43, DTNBP1, DVL2, DYNLL1, ELN, EPCAM, EPHA3, ERCC1, FA2H, FBXW7, FGFR3, FLT4, FOXC1, GABARAPL2, GABRA4, GBF1, GCFC2, GTPBP1, GUCA2B, HDAC4, HDAC9, HTR7, IFT88, ITIH1, JARID2, KDM4A, KDM7A, KIF1B, KIF1C, LASP1, LCP2, LIMCH1, LPCAT2, LTF, MAEA, MAP2, MAPK1, MARK4, MATR3, MCUB, METTL1, METTL22, MKS1, MLXIPL, MTMR2, MVP, MYCBP2, MYH13, MYOM2, NAV3, NCOA1, NDUFAB1, NDUFS1, NEDD4L, NFKB1, NOP14, NR1H3, NRP1, NSF, NUCB2, NUCKS1, NUP54, NUP93, NUSAP1, OGFOD1, OSBPL5, OSBPL7, P2RX7, P3H2, PABPC1, PAFAH1B1, PAX6, PAX7, PIAS2, PICALM, PIN1, PKHD1, PLA2G10, PLA2G3, PML, PNPLA6, PPIE, PPP2R3A, PRKCQ, PRKCZ, PRPF6, PSMB1, PUM2, RAC2, RAD51, RB1CC1, RBM5, RCN1, RETSAT, RHOA, RNF14, ROCK1, RSF1, SAMD4A, SEMA3A, SEZ6, SH3GLB1, SIRT2, SLC1A3, SLC30A9, SLC4A1, SLC7A2, SLC9A1, SMAD7, SMO, SNAI2, SOX10, SPATA7, SPO11, SPR, SRPK2, SULT2A1, SULT2B1, TACC3, TAF1L, TFRC, TNPO3, TOMM22, TRAK2, UBE2D3, UBE2I, UFL1, UPF1, USP14, USP2, VIM, WDPCP, WFS1, XRN2

Column: NIHMS1554664-supplement-Sup_DataSet_4.xlsx-GO_ASD_FB-Unnamed_11
Genes (194): ABHD12, ABHD4, ACVR2A, ACVR2B, ADAM22, ANK1, ANXA1, APH1A, ARFGEF1, ARHGAP33, ARHGAP44, ATP11B, ATP1A2, ATP2C1, ATXN1, B4GALT1, CACNA1G, CACNG3, CAMSAP3, CAPG, CAPN3, CCL26, CCNE1, CD9, CFLAR, CHRND, CLCN6, COL9A2, CPS1, CPT1A, CRMP1, CROCC, CTNNA2, CUL7, CYP26B1, CYP3A5, DAB2IP, DDX18, DGAT2, DHX33, DNASE2, DNM2, DRD4, DVL2, E2F2, EDN1, EED, EXOSC7, FBN2, FBXW11, FBXW7, FOXN1, FOXP1, FUZ, GABRR2, GPHRA, HACD3, HDAC4, HOXA11, HSP90AB1, HTR4, IFT20, IMPDH1, ING3, ITIH4, JAG1, JMJD6, KARS1, KITLG, LAMA3, LBP, LEPR, LFNG, LIG3, LIMA1, LTF, LUC7L, MAPK9, MARK4, MFHAS1, MGLL, MICALL1, MIOX, MKS1, MMP16, MOXD1, MSH4, MSR1, MTHFD1L, MVP, MYDGF, MYOC, NCKAP1, NEDD4L, NEFH, NISCH, NKX6-2, NLRP2, NOP58, NOS1, NOS2, NR1H3, NSD2, NSF, NSMAF, NUCKS1, OGFOD1, OSBPL5, OVOL2, P2RX3, P2RX7, P3H2, P4HA1, PAFAH1B1, PARP3, PAX6, PDSS1, PILRA, PKD1, PKHD1, PKP4, PLA2G10, PLA2G3, PLXNA2, PNKP, POLR2J, PPP1R12A, PPP2R2C, PRKAR2B, PRODH, PRPF31, PSEN1, PSMA4, PSMC4, PTN, PYGM, RAC1, RBX1, RERE, REST, RFC2, RFC5, RFX3, RHOA, RIMS1, ROCK1, RPUSD1, SDK2, SEMA3A, SERPINB6, SH3BP1, SIRT2, SLC22A16, SLC22A7, SLC25A13, SLC25A19, SLC4A7, SLC9A1, SNAPIN, SNU13, SOAT1, SPO11, SREBF1, STARD3NL, STRADB, SULT1E1, SULT2A1, SUMO1, SYNE2, TAC1, TACC3, TAF4, TAOK2, TELO2, TFAP2B, TGFB1, THG1L, THRAP3, TNC, TNFRSF1A, TNKS, TRAF1, TRAK2, TRIOBP, TSC2, TUBGCP4, UFD1, USH2A, USP28, VIM, VMP1, WDPCP, WNT5A, XRN2

Column: NIHMS1554664-supplement-Sup_DataSet_4.xlsx-GO_ASD_FB-Unnamed_12
Genes (194): ABCA7, ABCC2, ABHD12, ACACB, ACTB, ACVR1, ACVR1C, ADAM10, ADAMTS6, ADAT1, ALDH2, ANKRD54, ARFGEF1, ARHGAP33, ARL1, ARRB1, ATF5, ATP1A2, BAG4, BAX, BBS2, BMPR2, CACNA1G, CACNG3, CAMK1G, CAPG, CAPN1, CASP8, CC2D2A, CD74, CDC7, CDKN2A, CECR2, CHRNA3, CHRNB2, CHRNB4, CLCA1, CROCC, CTDP1, CUL1, CYP2C18, DBF4B, DDX11, DDX24, DLG2, DTNBP1, EDN1, EGLN1, EIF2B3, EME1, ENO1, EP300, EPHB1, FBXL19, FBXW7, FOXP1, GAB2, GABARAPL2, GABBR2, GABRA4, GCH1, GPC1, GSK3A, GSK3B, HDAC4, HEXB, HGF, HOXA11, HS6ST1, HTR3A, ID4, ITCH, ITGA6, ITIH1, ITIH3, JAG1, JARID2, JMJD6, KCNQ2, KDM3A, KDM5B, LAG3, LAMB2, LAMC2, LRP6, LSM5, LTBP1, LUC7L, MAP2, MAPK8IP2, MBD3, MCUB, MEOX1, MSH4, MTREX, MYH9, MYOC, NEDD4, NEIL2, NEK1, NFATC2, NFKB1, NOS1, NR4A3, NRCAM, NRP1, NRP2, NRXN2, NRXN3, NSD3, NTSR1, NUDT21, NUP93, NUSAP1, OSBPL5, P2RX7, P3H2, P4HA1, PACSIN2, PAFAH1B1, PAX6, PAX7, PFN2, PGM1, PHLPP2, PICALM, PIK3CB, PITX3, PLA2G10, PLA2G4C, PLCD3, PLCL1, POLD1, PON1, PPP1R12A, PRKAR1A, PRKAR2A, PRKCG, PSEN1, PTPN3, RAB38, RAC1, RALA, RAN, RBBP6, RC3H2, REST, RHAG, RHOA, RNF125, RNF4, ROCK1, RP1L1, S100A11, SCN4A, SEMA3A, SIRT2, SLC22A16, SLC25A13, SLC25A42, SLC35H1, SLC9A1, SLC9B1, SNRPA, SPTB, SQLE, SRI, STRN4, SULT1E1, SUMO1, SYNE2, TACR2, TAF4B, TGFBR1, TIMM17A, TIRAP, TLR4, TPR, TRIP13, TSC2, TUBB1, UBE2I, USH2A, USP36, UTP20, UTP6, VCL, VNN1, WASF2, WASL, WIPI1, XAB2, YBX3, ZRANB1

Column: NIHMS1554664-supplement-Sup_DataSet_4.xlsx-GO_ASD_FB-Unnamed_13
Genes (199): ABCB1, ACSS2, ACVRL1, ADA2, ADGRA2, AGAP2, ALKBH3, AQR, ARAP2, ARHGAP44, ATF1, ATF7IP, ATP2B4, ATP5F1B, BAIAP2, BBS2, BIRC3, BMPR1A, BTBD1, CALHM1, CAPG, CATSPER2, CHMP2B, CHMP4B, CHRNA5, CLCA1, CLCA4, CNTLN, COL11A1, CPS1, CRTAC1, CTNS, CUL3, CYLD, CYP19A1, CYP2W1, DAO, DBF4, DDX17, DERA, DFFA, DICER1, DLG1, DMC1, DNM1, DOCK7, EDN1, EFTUD2, EGLN1, ELAVL1, ELN, ELOB, ELP1, ERCC8, ERRFI1, FAS, FBXO7, FDFT1, FGFR1, FKBP8, FOXP2, FYN, FZD5, GAB2, GABBR2, GABRA6, GATA3, GCN1, GLI2, GRB10, GSK3A, GSK3B, HABP4, HADHA, HES5, HOXA11, HTR3C, ID4, KCNAB2, KCNJ5, KCNMA1, KCTD17, KDM3A, KDM5B, KIF5A, KIFAP3, KLC1, L3MBTL2, LILRA2, LPCAT3, LRP6, LRRK1, LTBP1, MAPT, MARK4, MED24, MEGF8, MEIOC, MEOX1, METTL2A, MKKS, MOCS2, MTREX, MYF6, MYH7, MYOM2, NDC1, NFKBIA, NKX6-2, NPHS2, NR1H3, NSMCE2, NUBP2, OPTN, P2RX3, P2RX7, PAPOLA, PCBD2, PHPT1, PI4KB, PIK3CB, PKHD1, PLA2G10, PLA2G15, PLEKHM1, PLPP1, PNPT1, PPIE, PRKAR2B, PRKCQ, PSEN1, PSMG1, RAB7A, RAC1, RAE1, RAP1GAP, RDH11, RHOA, RIGI, RNF126, ROCK1, RRM1, RRP9, SCN4A, SEMA3C, SEMA3G, SEMA4D, SENP6, SERPINA1, SERPINB6, SEZ6, SFMBT1, SIRT2, SLC22A2, SLC4A1, SLC66A1, SLC9A1, SLC9B2, SMAD5, SMARCA2, SMYD3, SNRNP40, SNW1, SOAT1, SORBS1, SOS1, SOX8, SPPL2A, SPTB, SRPK2, STK17B, STUB1, TACC3, TACR1, TAOK2, TAS2R5, TF, TGIF2, THBS1, TIMP2, TNFRSF1A, TOX4, TPI1, TPRA1, TRAK2, TSR3, TUBE1, TULP3, TWF2, UBA6, USP13, USP14, UST, VASH2, WASL, WDPCP, WDR1, WDR73, WNT5A

Column: NIHMS1554664-supplement-Sup_DataSet_4.xlsx-GO_ASD_FB-Unnamed_14
Genes (184): ACO2, ACTB, ACVR2A, ADCY3, ADD2, ADRA1A, AGK, AHR, ALDH3A2, ALDH3B2, ANXA2, APBA2, APH1B, APOB, ARHGAP44, ARIH2, ASPM, ATP1A2, ATP6V0A1, ATXN3, BAIAP3, BMP4, C1QBP, CA2, CA9, CACNA1A, CACNA2D2, CAPG, CCNA2, CCNB1IP1, CCP110, CDC20, CDK6, CEND1, CETP, CHRNA3, CHST10, COL11A1, CPT2, CROT, CTDP1, CTNNA2, CUL3, CXCL12, CYLD, CYP2C9, DAG1, DAPK2, DDHD2, DDX25, DDX49, DGAT2, DNASE2, DNM1L, DSP, E2F1, EDN1, ELN, EPHA2, FBLN1, FGF20, FOXC1, FOXP2, FSTL3, GABRA1, GABRB2, GABRR2, GATA4, GATA5, GCAT, GHRL, GNB1, GPD2, GSTP1, H3-4, HBQ1, HDAC1, HDAC4, HEATR1, HJV, HMGB2, HOXD10, ID4, IRAK3, KCNQ1, KCNQ2, KDM3B, KLC1, KMO, KNSTRN, LETM1, LGALS13, MAP1A, MAPT, MLXIPL, MPHOSPH9, MTHFS, MTMR2, NAV3, NEFH, NFATC3, NFKB1, NME6, NRP1, OBSL1, OR10J5, OXT, P2RX7, P4HTM, PAFAH1B1, PARK7, PAX6, PBLD, PILRB, PIN1, PLA2G4A, PLCD3, PLCG1, PLXNB1, POLDIP3, POLR2F, PPP1R1C, PPP2CB, PRKAR2A, PRPF3, PSEN1, PUS7, RAB27B, RAC1, RAD18, RALA, RB1CC1, RBX1, RHOA, RHOT1, RNF212, RPGRIP1, RPS6KB1, RTRAF, SCARB1, SCN11A, SEMA3A, SEZ6, SH3GL2, SLC13A2, SLC18A3, SLC25A19, SLC9A1, SLC9B1, SLC9B2, SMARCD3, SMO, SOAT1, SORBS1, SOX8, SRI, SSB, STIMATE-MUSTN1, STMN4, SUMO1, TAOK2, TBXAS1, TGDS, THRAP3, TIMP2, TMEM131L, TNFRSF1A, TNKS, TNRC6A, TPX2, TRIB2, TRIM14, TULP3, TWIST1, U2AF2, UNC119, USP19, USP2, USP33, UTP18, VAMP3, VCL, VIPAS39, ZMYND8

Column: NIHMS1554664-supplement-Sup_DataSet_4.xlsx-GO_ASD_FB-Unnamed_15
Genes (185): ABCB4, ACHE, ACTN1, ACTN2, ACVR1C, AGO1, ALDH1B1, ALKBH1, APOB, ARFGEF1, ARSB, ASPM, ATP8A1, ATXN1, BEST2, BMP4, BMPR2, CACNB1, CAPZB, CATSPER1, CCAR1, CD244, CD84, CDK5RAP1, CECR2, CHRNB4, CHRND, CHRNG, CIDEA, CISH, CIZ1, COL5A3, COPS3, COQ6, COX10, CUL3, CX3CR1, CYP2C8, CYP2D6, CYTH3, DAG1, DDX50, DGAT2, DHRS9, DHX29, DHX58, DLG1, DMRT3, DYNLL1, EGLN2, EP300, ESR1, FBLN1, FBXO31, FCF1, FH, FPGS, FZD5, GABRA1, GABRA6, GABRR1, GAD1, GCC2, GNPNAT1, GPHRB, GSTP1, HES5, HS3ST2, HTR3E, IL2, IMPDH2, INPP5K, ITIH3, JMJD6, JUP, KCNC1, KCNQ1, KDM4D, KIF1C, KIF3A, KIF5B, KPNB1, LAT2, LIMA1, MAIP1, MAP2, MAP2K6, MAPT, MEGF8, MTREX, MUSTN1, MYH9, MYL3, MYOC, MYOD1, NCOA3, NEDD4L, NLGN1, NPM2, NRP1, NRXN3, NTSR1, OGFOD1, OSBPL3, P2RX7, PARK7, PAX6, PAX7, PDIA2, PFN1, PHKB, PIAS2, PICK1, PID1, PINX1, PITPNM3, PLA2G10, PLA2G4C, PLBD1, PLEKHG6, PLEKHM2, PLPP1, PML, PODXL, POU3F2, POU4F3, PPIL4, PPP2R1A, PRDM1, PSEN1, PSEN2, PSMA4, PSMC4, RAB35, RAE1, RBBP8, REC8, RFC1, RFC5, RHEB, RHOA, RP1, RPH3A, RPL5, RPP14, SACK1D, SCD, SDCCAG8, SEMA4D, SERPINA1, SIRT1, SIRT2, SLC22A3, SLC4A5, SLC6A13, SLC9A1, SMAP1, SNRPB, SNX5, SOX10, SPTB, SPTBN1, STAP1, STAT6, STRAP, SUMO2, TARDBP, THOC5, TIMP2, TNKS, TP53INP2, TRAPPC3, TSG101, TUBA3D, UBR3, UFD1, USP2, USP28, VEGFA, WHAMM, WHRN, WIPI1, WNT3, YBX1, YBX2

Column: NIHMS1554664-supplement-Sup_DataSet_4.xlsx-GO_ASD_FB-Unnamed_16
Genes (183): ACACB, ACSS1, ACTL6B, ACVR1B, ADD1, ADD2, ADIPOR1, AGAP3, AGO1, ANK1, ANO2, ANO8, APOBEC3H, APOE, ARL5A, ASB10, ATG16L1, ATIC, ATP2B4, ATP8A2, ATP9A, AZU1, BAX, BCAR1, BCL11A, BET1, BIRC2, CAPZB, CASR, CCDC88A, CDK13, CDKL1, CETP, CHD1L, CHMP4B, CHORDC1, CHRNA10, CHST8, CLCN6, COL4A4, COL5A3, COMT, COPS7B, CROCC, CRY2, CSK, CSPG5, CTDSP2, CTNS, CYP11A1, DDX5, DHX8, DNAH5, DNAJC11, DNAJC5, DONSON, DRC2, ECHDC1, ECT2, EFNB3, EGLN1, EGLN2, EIF2B3, ELOB, EPAS1, EPHB1, ERI1, EZH2, FBXW4, FDFT1, FERMT2, FKBP1A, FOXJ1, FOXP2, FUZ, GABRB1, GABRB2, GATA5, GJC1, GSK3B, GSTZ1, GYS1, HAP1, HDAC1, HDAC10, HEXIM2, HEY1, HIPK2, HSF1, HTR2A, IL23A, IMPA1, INPP5A, INSR, ITGA4, JAG1, KALRN, KCNG1, KDM2B, KITLG, KLC3, KPNA1, KRT17, LLGL2, LSM8, MAP2, MAP3K1, MAPK1, MAPT, METTL3, MYH7, MYLK, NCOA1, NCSTN, NFKBIA, NISCH, NOS2, NOS3, NUBP1, OPA1, P3H2, PARP3, PHPT1, PIN1, PINX1, PKD1, PLA2G12A, PLA2G4A, PLXNA4, POLD1, POP5, PPP3CA, PPP3CB, PRELID3B, PRKCZ, PTCD2, RABGAP1, RAD51C, RHOA, RNF14, RNF212B, RNF31, ROBO1, RPS6KA2, SCN5A, SDK2, SEC14L2, SEZ6, SGIP1, SH3D19, SLC25A20, SLC26A6, SLC4A5, SMAD7, SNRNP40, SNX13, SPATA20, SREBF1, STOML2, STX1B, STXBP3, TACC3, TFB1M, TGFB3, TMOD2, TNFSF11, TOMM7, TPGS2, TSPO, TULP3, UBA6, UBE2T, USP14, USP28, USP33, UTP20, VEGFA, WASL, WHRN, WNT5A, YTHDC2, YY1, ZNF639

Column: NIHMS1554664-supplement-Sup_DataSet_4.xlsx-GO_ASD_FB-Unnamed_17
Genes (170): ABCC4, ABHD17B, ACO2, ACTA1, ACTR5, ACVRL1, ADD1, ADGRF5, AGAP2, AKT2, ALDH1A1, ANXA2, APAF1, APH1A, APOB, ASPM, ATP8B4, ATXN7L3, AVP, BAX, BBS4, BCL3, BMP4, BMP7, CA12, CA9, CAPG, CARD9, CCNH, CECR2, CENPA, CHRNA3, CNN2, COL4A4, CRIPT, CUL3, CYLD, CYP19A1, CYP2D6, CYP39A1, DBF4B, DCAF1, DDX17, DDX25, DLG1, DNAJC6, DPEP1, DSP, EGR2, EIF4B, EPB41L2, EPB41L3, ERCC2, F7, FBXL15, FSD1, GABRB3, GABRR1, GATA4, GBF1, GLI2, GSK3A, H1-0, HS3ST3B1, INSR, IQGAP1, KCNC1, KCNQ1, KCNQ2, LAMB1, LETM1, LILRB2, LRRC7, LSM7, LTF, LYPLA1, MAP2, MAPK1, MFHAS1, MND1, MPHOSPH10, MST1, MTRR, MYL4, NCKAP1, NCOA5, NFE2L2, NFKBIA, NSF, NTSR1, NUSAP1, P2RX4, PABPC1, PAQR3, PAX7, PDLIM1, PHC1, PIAS1, PKM, PLAAT4, PLAU, PML, PNPLA8, PPIL6, PREX2, PRKAR2A, PRMT5, PRSS21, PSEN1, PSMA6, PTCD1, PTGES3, PTPN3, PTS, QPRT, RAB3A, RAN, RASGRF1, RBPJ, RDH8, RELA, RFC2, RFFL, ROCK1, RPGRIP1L, RPL26L1, RPP25, SCMH1, SCN5A, SEC14L1, SEMA3A, SEMA5A, SEPTIN7, SERPINA1, SH3GLB1, SHANK1, SHOC2, SHOX2, SIRT1, SIRT2, SLC12A2, SLC13A2, SLC25A42, SLC26A6, SLC30A9, SLC6A7, SMARCA4, SNX9, SORD, SQLE, SRI, ST3GAL3, STAT3, SULT2B1, TESPA1, TNIP3, TOM1L2, TRAK2, TRIM32, TRIOBP, TRIP13, TTC17, U2AF2, UQCRC1, VDR, WAC, WNT5A, XPA, XRN2, ZFYVE26

Column: NIHMS1554664-supplement-Sup_DataSet_4.xlsx-GO_ASD_FB-Unnamed_18
Genes (171): ABCA12, ACOD1, ADH6, ALKBH1, APBA1, APOA5, APOE, ARL5B, ATP5F1A, BAG4, BTAF1, CACNG5, CAMSAP3, CCDC40, CDKN2A, CELSR1, CHRAC1, CHRND, CLCA1, COPS3, CPSF6, CTNS, CTSH, CYP17A1, DAZL, DDX20, DDX6, DHX38, DTNBP1, DZIP1, EGR1, ELN, EMG1, EP300, EPHA4, EPHB2, ERLIN1, ERRFI1, FBH1, FBXW7, FERMT2, FGB, FKBP8, FNBP1L, FOXH1, FUZ, GABRG3, GAL3ST1, GDF6, GIPC1, GLRX3, GOSR2, GSK3A, HEXB, HOMER1, HSP90AA1, IGSF9, IL12B, IL1B, IMPA2, IMPG2, INPP5K, JAG1, JUNB, KARS1, KCNH2, KDM2B, KIF2A, KLRD1, KRT10, LAMA1, LIMCH1, LMX1A, LRP2, LSM4, MBOAT2, MEIOC, MKS1, MON2, MTPN, MTREX, MYLK, MYO9B, NDC80, NDST1, NECTIN1, NFKBIA, NKX2-2, NPFFR2, NQO2, NR3C1, NRCAM, NRP1, NSUN2, OPRK1, OS9, OSBPL5, OSBPL8, OVOL2, OXT, PABPC1, PAFAH1B1, PCDH12, PDE3A, PDIA2, PGM1, PLAAT2, PLBD1, PLCL2, PLEKHM2, PLN, PLTP, PLXNA1, PPP1R12B, PPP2R5D, PSD, PSMA2, PTPN18, PTPRO, PUM1, PUS3, QDPR, RAB7A, RAD51, RALBP1, RHD, RHOA, RNF19A, ROCK2, RP1, RPH3A, RPRD1B, RUNX1T1, RYR2, S100A11, SGIP1, SH3BP1, SIRT1, SLC12A3, SLC25A20, SLC35D2, SLC6A13, SLC8A3, SMAD6, SMC3, SOD1, SPTBN1, STRA6, STX1A, STYX, TAB1, TARDBP, TFDP2, TGFBR3, TM9SF1, TRADD, TRAF6, TRIOBP, TTC19, TUBGCP4, UBE2J1, UNC13A, USP19, USP36, USP48, VEGFA, WDR62, XAB2, XRCC3, ZFYVE26, ZNF703

Column: NIHMS1554664-supplement-Sup_DataSet_4.xlsx-GO_ASD_FB-Unnamed_19
Genes (164): ACP5, ACTN2, APAF1, APBA3, APOA4, APOB, ARCN1, ASAP1, ASPM, ATP9A, B9D1, BMP6, CA2, CACNB1, CACNG4, CCNE1, CD40, CDCA3, CHD7, CHST5, CLCA4, CLCN6, CLNS1A, CNN2, COG7, COL16A1, CPS1, CRMP1, CYP2U1, DAB2IP, DCPS, DDX55, DDX60, DERL1, DHCR24, DHX29, DMC1, EMILIN1, EPAS1, EPB41L3, EPHB1, FA2H, FAH, FBL, FBXO9, FBXW8, FEZ1, FGF10, FGFR1, FKBP8, FOXH1, GABRB1, GABRD, GART, GBP1, GDF5, GLI3, GLRA3, GPATCH1, GPX1, GRAP2, HDAC9, HIF3A, HIP1, HOXC8, HRG, HSP90AA1, IFT27, IHO1, INPP5E, JOSD1, KIF26A, KLHL22, KPNB1, LHX5, LIMA1, LIPG, LPCAT1, LSG1, MAN1A1, MAP1LC3A, MAP2, MAP4, MAPK3, MCOLN3, MMACHC, MNAT1, MNS1, MTMR2, MYO1E, NDUFS7, NFAT5, NGDN, NOTCH3, NRXN2, NSD1, NSMCE2, OSBPL8, P2RX4, PARK7, PARP1, PDGFB, PFN1, PICALM, PLTP, PNPLA7, PNPLA8, POU2F3, PPP1R12A, PPP2CA, PPP2R2C, PREX1, PRKAG2, PSEN1, PSMC3IP, PTEN, PTGS2, PTPN3, PTPRE, PTPRZ1, PTTG2, PYCARD, RAB29, RAC1, RFXANK, RMDN3, ROCK1, RTN4, RYK, RYR2, SCMH1, SETD6, SIRT1, SIRT2, SKI, SLBP, SLC18A3, SLC25A39, SLC6A4, SMARCD2, SMDT1, SMO, SNX9, SPDL1, SPEN, SRSF9, STAG1, STMN1, STOML2, STXBP2, SULT1B1, SUN2, TATDN1, THG1L, TNFRSF14, TNPO1, TPST2, TRIOBP, TXNL4B, USP13, USP53, XBP1, ZC3H8, ZNF639
